Paper: PMC4438950
Source: Rummagene, which extracts columns of genes from supplementary tables. Genes are given as human symbols even where the study used another organism, and not in the table's order.

Column: mmr-12-01-0003.nxml--Protein
Caption: of the APOE-4 allele is considered a risk factor for the development of AD (**Table I**)  Currently known common Alzheimer’s disease-associated genesAPPPSEN1PSEN2IDEAPOE
Genes (5): PSEN2 APP IDE APOE PSEN1
